Paper: PMC11921648
Gene lists read by software from the paper's tables and supplementary files (Rummagene). Names were converted to human gene symbols, whatever the organism studied; row order is not kept.

Column: 13287_2025_4269_MOESM7_ESM.xlsx-qRT-PCR-Table_S1_Primers_used_in_this_study
Genes (45): ACTN2 AKT1 ATP2A2 CACNA1C CALM2 CAMK2D CASQ2 CCNB1 CCND1 CDK1 CDK2 CDK4 EOMES FGF2 FOXA2 GAPDH GATA4 GATA6 ISL1 KLF4 MESP1 MIXL1 MYH6 MYH7 MYL2 NANOG NEBL NKX2-5 NODAL OTX2 PAX6 PDGFRB PDLIM5 PITX2 POU5F1 RYR2 SAMD4A SOX1 SOX17 SOX2 TBX5 TBXT TNNI1 TNNT2 TP53

Column: 13287_2025_4269_MOESM8_ESM.xlsx-Knockdown_vs_CONTROL_All_anno_S-GeneSymbol
Genes (1099): AAR2 ABLIM2 ABTB1 ACAA1 ACADSB ACAT2 ACE ACLY ACOT4 ACOX3 ACTG1 ACTG2 ACVRL1 ADAMTS17 ADAMTS5 ADAMTSL1 ADAMTSL2 ADGRG3 ADM ADM2 ADRA1A ADRA1D ADRA2A ADRB3 AFP AGA AGAP2 AGO1 AGPAT3 AHSA1 AJUBA AKAP1 AKT1S1 ALK AMER1 ANAPC2 ANGPT1 ANKRD9 ANO6 AP1S3 AP4E1 APC2 APH1B APLF ARAP2 AREL1 ARFGAP3 ARHGAP10 ARHGAP23 ARHGAP25 ARHGAP30 ARHGAP9 ARHGDIA ARHGEF19 ARHGEF2 ARHGEF5 ARHGEF6 ARSA ASAH2 ASNS ASS1 ASXL1 ATAD3B ATF3 ATF4 ATF5 ATF6 ATP2A1 ATP5MC1 ATP5MC3 ATP6V0D1 ATP6V0E1 ATP6V1C1 ATP6V1G2 ATXN7 AZU1 B3GALT6 B9D2 BATF3 BAX BBC3 BCL3 BEST1 BGN BICD2 BIRC2 BNIP1 BORA BRCA1 BRD8 BST2 C3 CACNA1F CACNA1I CACNG4 CACNG6 CACTIN CALCA CALCB CALCRL CALML4 CALR CAMK1G CAMK2D CAMKK2 CANT1 CAPN1 CAPN2 CASP3 CASP7 CASQ1 CAV1 CBL CBX4 CBX7 CCDC117 CCDC78 CCKBR CCL2 CCL26 CCNA1 CCNB1 CCND2 CCNG2 CCR8 CCT3 CCT6B CD247 CD2BP2 CD55 CD8A CDC26 CDC37 CDK5 CDK5R2 CDK6 CDKN2B CEACAM1 CEBPA CEBPB CEBPD CEBPG CENPI CENPX CEP135 CEP290 CEP70 CERS3 CFHR3 CFL1 CFLAR CH25H CHAD CHD9 CHERP CHRM3 CHRM4 CHRNA4 CHRNA5 CHRNA9 CHRNB2 CHRNB4 CISH CLCN6 CLCNKB CLGN CLIC6 CLP1 CNIH2 CNIH3 CNOT6L CNTRL COL17A1 COL20A1 COL6A3 COL7A1 COLGALT2 COMMD4 COMMD5 COMMD8 COMP CPLX1 CR1L CREB5 CRLF1 CRTC3 CSPG4 CSPG5 CTH CTSA CTSO CTSV CUL9 CX3CL1 CXCL1 CXCL12 CXCL5 CXCR2 CYP11A1 CYP1A1 CYP27B1 CYP2B6 CYP2R1 CYTH2 DAXX DCLRE1C DCP1A DDA1 DDIT3 DDIT4 DDIT4L DDX23 DEGS1 DERL3 DGKK DHCR24 DHCR7 DHRS7B DHX37 DHX8 DHX9 DIAPH1 DLAT DLC1 DLG4 DLGAP1 DNAH2 DNAH5 DNAJA1 DNAJB1 DNAJB2 DNAJC1 DNM3 DNMT3B DPH2 DPYSL2 DPYSL3 DPYSL4 DRD2 DSG3 DTNBP1 DTX3L DUSP4 DUSP6 DUSP8 DYNC1I1 DYNLT2 E2F2 EAF2 EDA EDNRA EEF1D EFNA1 EFNA2 EFNA4 EFNB2 EFTUD2 EGF EGFL6 EGLN3 EGR1 EGR2 EHD1 EHHADH EIF4E2 ELAC2 ELMO1 EMILIN1 EML1 EML6 ENPP2 EPHA2 EPHB1 EPHB2 EPN3 EPS15 ERBB2 ERCC6L ESPL1 ETS1 ETS2 ETV5 ETV7 EVC2 EXOSC8 F2RL1 F8 FAAP100 FABP5 FAIM2 FAM111B FAM20C FANCA FANCL FAS FASN FBXL14 FBXL15 FBXL19 FBXL20 FBXO15 FBXO21 FBXO4 FBXW4 FDFT1 FEN1 FES FGF18 FGF19 FGF2 FGF21 FGF22 FGF8 FGFBP3 FHIT FHOD1 FIP1L1 FKBP4 FLNC FOS FOSL2 FOXO3 FOXP3 FRAT2 FRK FUBP1 FYTTD1 FZD5 FZD6 G6PD GAB2 GABRD GABRG1 GABRP GADD45A GADD45B GADD45G GAL GARS1 GATA4 GDNF GEMIN4 GEMIN5 GEMIN6 GFRA2 GGPS1 GLA GLCE GLRA3 GNA15 GNG3 GPATCH11 GPC1 GPC4 GPR156 GPR68 GPSM2 GPSM3 GRIA1 GRIA3 GRIA4 GRIK2 GRIN2B GRM1 GRM2 GRPEL2 GSTO2 GTF2H3 GTF2I GTF2IRD1 GTF3C1 GTSE1 GYS1 H2AC11 H2AC20 H2AC6 H2AZ1 H2BC11 H2BC12 H2BC15 H2BC17 H2BC18 H2BC21 H2BC5 H2BC8 H3C10 H3C8 H4C14 H4C15 H4C8 H4C9 HAUS7 HCFC1 HCK HCLS1 HECTD3 HECW2 HERC5 HERPUD1 HES1 HEY2 HIVEP3 HJV HLA-DRA HLA-G HMGB1 HMGCL HMGCR HMGCS1 HNRNPA0 HNRNPH2 HNRNPM HRC HRK HS3ST2 HS3ST3A1 HSD17B7 HSP90AA1 HSP90AB1 HSP90B1 HSPA1A HSPA1B HSPA2 HSPA4L HSPA5 HSPA6 HSPA8 HSPBP1 HSPH1 HTR1A HTR2C HTR7 ICAM1 IDH1 IDI1 IFI35 IFIT1 IGBP1 IGFBP3 IGSF8 IKBKE IL11 IL15RA IL20RB INCENP INPP1 INTS12 INTS5 INTS6 INTS9 IPMK IQCB1 IRAG1 IRAK1 IRAK4 IRF4 IRGQ ISL2 ITGA11 ITGA4 ITGA5 ITPKB ITSN2 JAG1 JAK2 JUN KBTBD4 KBTBD7 KDM6B KDM7A KHDC4 KIF3B KIFAP3 KIFC3 KLF3 KLF5 KLHL13 KLHL21 KLHL22 KMT2B KMT5A KPNA2 LAMA3 LAMB3 LAMTOR3 LBP LBR LCLAT1 LCP2 LDHA LDHB LDLR LEFTY2 LEPR LGALS1 LIF LIN54 LIN7A LMO2 LMO4 LPAR2 LPCAT1 LPIN3 LPXN LRFN2 LRRK2 LSM3 LSM7 LSS LTA4H LTF MAEL MAGI2 MAP2K5 MAP3K1 MAP3K11 MAP3K14 MAP3K2 MAPK10 MAPK4 MAPK8IP2 MAPKBP1 MARCKSL1 MAT2A MATN3 MBTPS1 MBTPS2 MCM4 MED10 MED11 MED13L MED17 MED28 MED31 MED8 MEF2D MEN1 MINPP1 MLEC MLLT6 MMP19 MOGS MRPL43 MSH5 MSH6 MSMO1 MT2A MTERF3 MTHFD2 MTMR4 MTMR6 MVD MVK MX1 MYB MYC MYD88 MYH3 MYL6 MYL9 MYO1F MYO3A MZF1 NASP NBEAL2 NCOA6 NCR1 NDC80 NDN NDUFA2 NECTIN1 NEDD4 NEFL NEK9 NEU1 NEXMIF NFYA NFYC NGEF NGF NGFR NHLRC2 NID1 NKD1 NKX3-1 NLGN2 NMU NOD1 NOS1AP NOS3 NOTUM NOX4 NPBWR1 NPC2 NPFFR2 NPHP4 NPHS1 NPW NPY5R NR3C1 NR4A1 NRG1 NRG2 NRTN NSDHL NSMCE1 NTN4 NUCLEOLIN NUDC NUDT19 NUDT7 NUP37 NUPR1 OAS3 OCLN OPTN ORC5 OSCAR OSMR OXER1 OXT OXTR P2RX1 P2RX3 P2RX4 P2RY11 P4HA1 PAF1 PARD6B PAXIP1 PCBP4 PCK2 PCNA PCSK9 PCYOX1 PCYT2 PDCD1 PDCD10 PDE2A PDE4B PDGFB PDGFRA PDIA4 PDK1 PDK2 PDK3 PDYN PELI1 PER2 PEX12 PFKFB4 PGD PGF PHF21A PHYH PIK3AP1 PIK3R4 PIM1 PLA2G3 PLA2G4C PLA2G6 PLAT PLAUR PLCB1 PLCB2 PLCB3 PLCG1 PLD2 PLOD2 PLXNA2 PLXNA3 PMAIP1 PMEL PMS2 PNRC2 POLD4 POLI POLK POLR1G POLR2L POP1 POU2F3 PPA1 PPFIA4 PPIA PPIB PPM1B PPP1R15A PPP1R2 PPP1R3C PPP2R1A PPP3CC PPP4R4 PQBP1 PRDX1 PRKAA2 PRKAB1 PRKAB2 PRKCD PRKCE PRKCQ PRKG1 PRKG2 PRKN PRPF4 PSAT1 PSME4 PSTK PTAFR PTGFR PTMA PTPN5 PUF60 PWWP3A RAB29 RAB33A RAB33B RAB37 RAB39B RAB3A RAB3IP RAB42 RAB7A RAC3 RAD51B RAD51C RAMP2 RAPGEF3 RASA4B RASD1 RASGRP2 RASSF1 RASSF8 RAVER1 RBAK RBBP4 RBM39 RBX1 RCHY1 RECQL4 RELB REPS2 REST REV3L RFXAP RGMB RGS14 RGS3 RHBDD1 RHNO1 RHOB RHOBTB2 RHOD RILP RIN1 RIPK2 RNASEH2C RND1 RNF41 RNF5 ROBO3 RP9 RPL23 RPL23A RPL24 RPL36AL RPL7A RPRM RPS15 RPS15A RPS26 RPS6KA5 RRM2 RSAD2 RTN4R RUNX2 RWDD2B S100A8 S100A9 SAFB SARM1 SARS1 SCAMP2 SCG2 SCLT1 SCLY SCO2 SCYL1 SDC1 SDCCAG8 SDSL SEC13 SEC23IP SEC24C SEC61A1 SEC61B SEH1L SEMA4A SEMA4D SEMA5B SEMA6C SEMA7A SEPSECS SERPINA5 SERPINE1 SERTAD4 SESN2 SETD7 SETX SF3A1 SF3A3 SF3B3 SF3B4 SF3B5 SFN SGK3 SH2D2A SH3GL2 SH3GLB1 SH3KBP1 SHB SHISA8 SHMT2 SIAH2 SIL1 SIPA1 SKA1 SLA2 SLBP SLC25A5 SLC25A6 SLC27A2 SLC2A14 SLC2A3 SLC2A4 SLC32A1 SLC44A2 SLC8A2 SLIT2 SLX4IP SMARCA2 SMC1B SNAP91 SNCA SNRPD3 SNRPG SNX18 SOCS2 SPG7 SPHK2 SPRY4 SPSB1 SQLE SRRT SRSF12 SRSF2 SRSF5 SSBP2 SSR2 SSR3 SSTR1 SSTR2 STAT5A STC2 STEAP3 STN1 STON1 STX16 STX17 STX1A SUFU SULT2B1 SUMO2 SV2B SWSAP1 SYDE2 SYN3 SYNGR1 SYNJ1 SYT11 SYT2 SYT9 SYVN1 TAC1 TAC4 TACR1 TADA2A TAF1 TAF5 TAOK2 TARDBP TBC1D17 TBC1D2 TBC1D25 TBXA2R TCF12 TDG TDRD12 TEK TERT TFAP2C TFE3 TFEB TFIP11 TFPT TFRC TGFA TGIF1 TGIF2 THBS1 THBS4 THRB THSD4 TIMM23B TIMM9 TIMP2 TIRAP TMBIM1 TMED9 TMEM62 TNC TNFAIP6 TNFRSF11A TNFRSF12A TNNI3 TNRC6C TNS1 TNXB TOMM22 TONSL TOR4A TP53BP1 TP53I3 TP73 TPD52L1 TRAF1 TRAPPC2 TRAPPC2L TRAPPC6B TRDN TRIM22 TRIM36 TRIM38 TRIM5 TRIM68 TRIM8 TRPC4 TSPAN14 TTBK2 TTLL12 TTN TUB TUBA1C TUBB TUBB2B TUBB3 TUBB4B TUBB6 TUBGCP6 TXNL4B TXNRD2 TXNRD3 U2AF2 UAP1 UBE2D4 UBE2G2 UBE2H UBE2N UBE3D UBL4A UBQLN2 UBTD1 UFD1 UFL1 UHRF1 UNC5B UNKL USP21 USP25 UTS2R VAV1 VCP VEGFA VEGFB VGF VIPR2 VLDLR VWA1 WDR33 WDR6 WDR62 WDR77 WFS1 WIF1 WNT10B WNT5B WNT8A WRAP53 WT1 XRN1 YPEL5 YWHAH ZC3HAV1 ZDHHC21 ZFP28 ZFP30 ZFP37 ZFP69 ZFP69B ZGPAT ZNF10 ZNF100 ZNF112 ZNF133 ZNF14 ZNF140 ZNF154 ZNF180 ZNF181 ZNF189 ZNF19 ZNF211 ZNF214 ZNF217 ZNF233 ZNF256 ZNF273 ZNF283 ZNF285 ZNF302 ZNF311 ZNF334 ZNF34 ZNF354C ZNF382 ZNF383 ZNF415 ZNF416 ZNF420 ZNF425 ZNF429 ZNF430 ZNF433 ZNF44 ZNF440 ZNF441 ZNF442 ZNF451 ZNF460 ZNF461 ZNF473 ZNF506 ZNF510 ZNF527 ZNF528 ZNF546 ZNF549 ZNF550 ZNF555 ZNF558 ZNF563 ZNF569 ZNF570 ZNF571 ZNF582 ZNF583 ZNF585A ZNF585B ZNF607 ZNF610 ZNF619 ZNF621 ZNF623 ZNF627 ZNF630 ZNF641 ZNF649 ZNF658 ZNF671 ZNF674 ZNF688 ZNF699 ZNF700 ZNF708 ZNF763 ZNF768 ZNF772 ZNF777 ZNF780A ZNF79 ZNF816 ZNF85 ZNF853 ZNF860 ZNF878 ZNF879 ZNF90 ZRSR2 ZSCAN30

Column: 13287_2025_4269_MOESM8_ESM.xlsx-DEGs_up-regulation-GeneID
Genes (485): AAR2 ABLIM2 ABTB1 ACAA1 ACADSB ACAT2 ACLY ACOX3 ACTG1 ACTG2 ADRA2A AFP AGO1 AHSA1 AKAP1 AKT1S1 ALK AMER1 ANAPC2 ANGPT1 ANKRD9 AP1S3 AREL1 ARHGAP30 ARHGDIA ARHGEF19 ARHGEF5 ARSA ASXL1 ATAD3B ATF4 ATP5MC1 ATP5MC3 ATP6V0D1 ATP6V0E1 ATP6V1C1 ATP6V1G2 B3GALT6 B9D2 BAX BICD2 BRD8 CACNA1I CACNG4 CACTIN CALML4 CALR CAMKK2 CANT1 CAPN1 CASP3 CASP7 CASQ1 CAV1 CCDC117 CCDC78 CCKBR CCL26 CCNA1 CCNB1 CCNG2 CCR8 CCT3 CD247 CD2BP2 CDC26 CDC37 CDK5 CENPI CENPX CFL1 CHAD CHERP CHRNA5 CHRNB2 CHRNB4 CISH CLCN6 CLP1 CNIH2 COL17A1 COL7A1 COMMD4 COMMD5 COMMD8 CPLX1 CR1L CSPG5 CTSA CTSV CX3CL1 CYP2B6 CYTH2 DAXX DDA1 DDIT4L DDX23 DEGS1 DERL3 DGKK DHCR24 DHCR7 DHX37 DHX8 DHX9 DIAPH1 DLAT DNAJA1 DNAJB1 DNM3 DNMT3B DPH2 DPYSL2 DPYSL3 DPYSL4 DRD2 DYNLT2 EDA EEF1D EFNA2 EFNA4 EFTUD2 EGLN3 EHD1 EIF4E2 ELAC2 EMILIN1 EML1 EPHB2 EPN3 ERBB2 ERCC6L ESPL1 ETS1 ETS2 FAAP100 FABP5 FAM111B FAM20C FANCA FANCL FASN FBXL15 FBXL19 FBXO21 FDFT1 FEN1 FGF22 FGF8 FGFBP3 FHOD1 FKBP4 FRAT2 FUBP1 FZD5 G6PD GABRD GAL GEMIN4 GEMIN5 GEMIN6 GLA GLCE GNG3 GPC1 GPC4 GPSM2 GRIA1 GRM2 GTF2I GTF3C1 GTSE1 GYS1 H2AC20 H2AZ1 HAUS7 HCFC1 HECTD3 HERC5 HLA-DRA HLA-G HMGB1 HMGCR HMGCS1 HNRNPA0 HNRNPH2 HNRNPM HS3ST2 HSD17B7 HSP90AA1 HSP90AB1 HSP90B1 HSPA1A HSPA1B HSPA2 HSPA5 HSPA6 HSPA8 HSPBP1 HSPH1 HTR1A IDH1 IDI1 IFIT1 IGBP1 IGSF8 INCENP INTS5 INTS9 IRF4 IRGQ KBTBD4 KBTBD7 KHDC4 KIF3B KLHL13 KLHL21 KLHL22 KMT2B KPNA2 LAMA3 LAMTOR3 LBP LBR LCP2 LDHA LDHB LDLR LEFTY2 LIN7A LPAR2 LPCAT1 LPIN3 LSM3 LSM7 LSS LTA4H LTF MAGI2 MAP3K11 MAPK4 MAPK8IP2 MAPKBP1 MARCKSL1 MAT2A MBTPS1 MCM4 MED11 MED17 MED28 MED31 MEN1 MINPP1 MLEC MOGS MRPL43 MSH6 MSMO1 MTERF3 MTMR4 MVD MVK MYB MYD88 MYH3 MYL6 MYL9 MZF1 NASP NBEAL2 NCOA6 NCR1 NDN NDUFA2 NECTIN1 NEU1 NFYA NKX3-1 NLGN2 NPC2 NPFFR2 NPHP4 NPW NRTN NSDHL NTN4 NUCLEOLIN NUDC NUP37 OXTR PAF1 PAXIP1 PCNA PCSK9 PCYOX1 PCYT2 PDCD10 PDE4B PDGFRA PDIA4 PDK2 PDK3 PDYN PFKFB4 PGD PIK3AP1 PIK3R4 PLA2G3 PLAT PLAUR PLCB3 PLCG1 PLD2 PLOD2 PLXNA3 PMEL PNRC2 POLR1G POLR2L POP1 POU2F3 PPA1 PPFIA4 PPIA PPIB PPP2R1A PQBP1 PRDX1 PRKCD PRKCQ PRPF4 PSME4 PTAFR PTMA PUF60 PWWP3A RAB29 RAB33A RAB3A RAB42 RAB7A RAC3 RAVER1 RBBP4 RBX1 RECQL4 RGS14 RHOBTB2 RNASEH2C RNF5 RPL23 RPL23A RPL24 RPL36AL RPL7A RPRM RPS15 RPS15A RPS26 RRM2 RTN4R S100A8 S100A9 SAFB SARM1 SCAMP2 SCLY SCO2 SCYL1 SDC1 SEC13 SEC23IP SEC24C SEC61A1 SEC61B SEH1L SEMA4A SEMA4D SEMA6C SEMA7A SETX SF3A1 SF3A3 SF3B3 SF3B4 SF3B5 SFN SGK3 SIPA1 SLBP SLC25A5 SLC25A6 SLC2A4 SLC8A2 SNCA SNRPD3 SNRPG SPG7 SPHK2 SPSB1 SQLE SRRT SRSF2 SRSF5 SSR2 SSR3 SSTR1 SSTR2 STEAP3 STX1A SUFU SUMO2 SWSAP1 SYNGR1 SYT11 SYT2 SYVN1 TACR1 TAF5 TAOK2 TARDBP TBC1D17 TBC1D2 TBC1D25 TDG TEK TERT TFIP11 TFRC TIMP2 TMED9 TNC TNFAIP6 TNFRSF11A TOMM22 TONSL TP53BP1 TP53I3 TP73 TRAPPC2L TRIM22 TRIM38 TRIM5 TRPC4 TSPAN14 TTLL12 TTN TUB TUBA1C TUBB TUBB2B TUBB3 TUBB4B TUBB6 TUBGCP6 U2AF2 UAP1 UBE2G2 UBE2N UBE3D UBL4A UBQLN2 UBTD1 UFD1 UHRF1 UNKL USP21 VCP VEGFB VIPR2 VWA1 WDR33 WDR6 WDR62 WDR77 WFS1 WIF1 WNT8A WRAP53 YWHAH ZC3HAV1 ZGPAT ZNF440 ZNF860 ZNF878

Column: 13287_2025_4269_MOESM8_ESM.xlsx-DEGs-downregulation-GeneID
Genes (614): ACE ACOT4 ACVRL1 ADAMTS17 ADAMTS5 ADAMTSL1 ADAMTSL2 ADGRG3 ADM ADM2 ADRA1A ADRA1D ADRB3 AGA AGAP2 AGPAT3 AJUBA ANO6 AP4E1 APC2 APH1B APLF ARAP2 ARFGAP3 ARHGAP10 ARHGAP23 ARHGAP25 ARHGAP9 ARHGEF2 ARHGEF6 ASAH2 ASNS ASS1 ATF3 ATF5 ATF6 ATP2A1 ATXN7 AZU1 BATF3 BBC3 BCL3 BEST1 BGN BIRC2 BNIP1 BORA BRCA1 BST2 C3 CACNA1F CACNG6 CALCA CALCB CALCRL CAMK1G CAMK2D CAPN2 CBL CBX4 CBX7 CCL2 CCND2 CCT6B CD55 CD8A CDK5R2 CDK6 CDKN2B CEACAM1 CEBPA CEBPB CEBPD CEBPG CEP135 CEP290 CEP70 CERS3 CFHR3 CFLAR CH25H CHD9 CHRM3 CHRM4 CHRNA4 CHRNA9 CLCNKB CLGN CLIC6 CNIH3 CNOT6L CNTRL COL20A1 COL6A3 COLGALT2 COMP CREB5 CRLF1 CRTC3 CSPG4 CTH CTSO CUL9 CXCL1 CXCL12 CXCL5 CXCR2 CYP11A1 CYP1A1 CYP27B1 CYP2R1 DCLRE1C DCP1A DDIT3 DDIT4 DHRS7B DLC1 DLG4 DLGAP1 DNAH2 DNAH5 DNAJB2 DNAJC1 DSG3 DTNBP1 DTX3L DUSP4 DUSP6 DUSP8 DYNC1I1 E2F2 EAF2 EDNRA EFNA1 EFNB2 EGF EGFL6 EGR1 EGR2 EHHADH ELMO1 EML6 ENPP2 EPHA2 EPHB1 EPS15 ETV5 ETV7 EVC2 EXOSC8 F2RL1 F8 FAIM2 FAS FBXL14 FBXL20 FBXO15 FBXO4 FBXW4 FES FGF18 FGF19 FGF2 FGF21 FHIT FIP1L1 FLNC FOS FOSL2 FOXO3 FOXP3 FRK FYTTD1 FZD6 GAB2 GABRG1 GABRP GADD45A GADD45B GADD45G GARS1 GATA4 GDNF GFRA2 GGPS1 GLRA3 GNA15 GPATCH11 GPR156 GPR68 GPSM3 GRIA3 GRIA4 GRIK2 GRIN2B GRM1 GRPEL2 GSTO2 GTF2H3 GTF2IRD1 H2AC11 H2AC6 H2BC11 H2BC12 H2BC15 H2BC17 H2BC18 H2BC21 H2BC5 H2BC8 H3C10 H3C8 H4C14 H4C15 H4C8 H4C9 HCK HCLS1 HECW2 HERPUD1 HES1 HEY2 HIVEP3 HJV HMGCL HRC HRK HS3ST3A1 HSPA4L HTR2C HTR7 ICAM1 IFI35 IGFBP3 IKBKE IL11 IL15RA IL20RB INPP1 INTS12 INTS6 IPMK IQCB1 IRAG1 IRAK1 IRAK4 ISL2 ITGA11 ITGA4 ITGA5 ITPKB ITSN2 JAG1 JAK2 JUN KDM6B KDM7A KIFAP3 KIFC3 KLF3 KLF5 KMT5A LAMB3 LCLAT1 LEPR LGALS1 LIF LIN54 LMO2 LMO4 LPXN LRFN2 LRRK2 MAEL MAP2K5 MAP3K1 MAP3K14 MAP3K2 MAPK10 MATN3 MBTPS2 MED10 MED13L MED8 MEF2D MLLT6 MMP19 MSH5 MT2A MTHFD2 MTMR6 MX1 MYC MYO1F MYO3A NDC80 NEDD4 NEFL NEK9 NEXMIF NFYC NGEF NGF NGFR NHLRC2 NID1 NKD1 NMU NOD1 NOS1AP NOS3 NOTUM NOX4 NPBWR1 NPHS1 NPY5R NR3C1 NR4A1 NRG1 NRG2 NSMCE1 NUDT19 NUDT7 NUPR1 OAS3 OCLN OPTN ORC5 OSCAR OSMR OXER1 OXT P2RX1 P2RX3 P2RX4 P2RY11 P4HA1 PARD6B PCBP4 PCK2 PDCD1 PDE2A PDGFB PDK1 PELI1 PER2 PEX12 PGF PHF21A PHYH PIM1 PLA2G4C PLA2G6 PLCB1 PLCB2 PLXNA2 PMAIP1 PMS2 POLD4 POLI POLK PPM1B PPP1R15A PPP1R2 PPP1R3C PPP3CC PPP4R4 PRKAA2 PRKAB1 PRKAB2 PRKCE PRKG1 PRKG2 PRKN PSAT1 PSTK PTGFR PTPN5 RAB33B RAB37 RAB39B RAB3IP RAD51B RAD51C RAMP2 RAPGEF3 RASA4B RASD1 RASGRP2 RASSF1 RASSF8 RBAK RBM39 RCHY1 RELB REPS2 REST REV3L RFXAP RGMB RGS3 RHBDD1 RHNO1 RHOB RHOD RILP RIN1 RIPK2 RND1 RNF41 ROBO3 RP9 RPS6KA5 RSAD2 RUNX2 RWDD2B SARS1 SCG2 SCLT1 SDCCAG8 SDSL SEMA5B SEPSECS SERPINA5 SERPINE1 SERTAD4 SESN2 SETD7 SH2D2A SH3GL2 SH3GLB1 SH3KBP1 SHB SHISA8 SHMT2 SIAH2 SIL1 SKA1 SLA2 SLC27A2 SLC2A14 SLC2A3 SLC32A1 SLC44A2 SLIT2 SLX4IP SMARCA2 SMC1B SNAP91 SNX18 SOCS2 SPRY4 SRSF12 SSBP2 STAT5A STC2 STN1 STON1 STX16 STX17 SULT2B1 SV2B SYDE2 SYN3 SYNJ1 SYT9 TAC1 TAC4 TADA2A TAF1 TBXA2R TCF12 TDRD12 TFAP2C TFE3 TFEB TFPT TGFA TGIF1 TGIF2 THBS1 THBS4 THRB THSD4 TIMM23B TIMM9 TIRAP TMBIM1 TMEM62 TNFRSF12A TNNI3 TNRC6C TNS1 TNXB TOR4A TPD52L1 TRAF1 TRAPPC2 TRAPPC6B TRDN TRIM36 TRIM68 TRIM8 TTBK2 TXNL4B TXNRD2 TXNRD3 UBE2D4 UBE2H UFL1 UNC5B USP25 UTS2R VAV1 VEGFA VGF VLDLR WNT10B WNT5B WT1 XRN1 YPEL5 ZDHHC21 ZFP28 ZFP30 ZFP37 ZFP69 ZFP69B ZNF10 ZNF100 ZNF112 ZNF133 ZNF14 ZNF140 ZNF154 ZNF180 ZNF181 ZNF189 ZNF19 ZNF211 ZNF214 ZNF217 ZNF233 ZNF256 ZNF273 ZNF283 ZNF285 ZNF302 ZNF311 ZNF334 ZNF34 ZNF354C ZNF382 ZNF383 ZNF415 ZNF416 ZNF420 ZNF425 ZNF429 ZNF430 ZNF433 ZNF44 ZNF441 ZNF442 ZNF451 ZNF460 ZNF461 ZNF473 ZNF506 ZNF510 ZNF527 ZNF528 ZNF546 ZNF549 ZNF550 ZNF555 ZNF558 ZNF563 ZNF569 ZNF570 ZNF571 ZNF582 ZNF583 ZNF585A ZNF585B ZNF607 ZNF610 ZNF619 ZNF621 ZNF623 ZNF627 ZNF630 ZNF641 ZNF649 ZNF658 ZNF671 ZNF674 ZNF688 ZNF699 ZNF700 ZNF708 ZNF763 ZNF768 ZNF772 ZNF777 ZNF780A ZNF79 ZNF816 ZNF85 ZNF853 ZNF879 ZNF90 ZRSR2 ZSCAN30

Column: 13287_2025_4269_MOESM8_ESM.xlsx-Predict_bound_mRNA-ID
Genes (1155): A1BG AAK1 ABCB10 ABCB4 ABCD1 ABHD17B ACAD11 ACAP3 ACBD3 ACOX3 ACP7 ACSS1 ACTR2 ACVRL1 ADAMTS13 ADAP2 ADCY4 ADGRB2 ADGRE2 ADGRF3 ADNP ADRA1B ADRA1D ADRA2A ADRB1 AEBP1 AGBL5 AGFG2 AGMO AGPAT3 AGXT AHCYL1 AICDA AIPL1 AJM1 AK3 AKAP17A ALCAM AMD1 AMER2 ANGPTL7 ANKDD1A ANKRD13B ANKRD17 ANKRD30B ANKRD65 ANKRD7 ANO1 ANO8 AP1S3 AP2A1 AP3D1 APCDD1 APOLD1 APPL2 AQP1 AR ARFIP2 ARHGAP22 ARHGAP24 ARHGAP39 ARHGAP44 ARHGEF10L ARHGEF19 ARID3B ARL15 ARLN ARMCX3 ARPC3 ARPC4 ARSB AS3MT ASL ASPHD2 ATAD3C ATG10 ATG9B ATMIN ATN1 ATOSB ATP12A ATP2A2 ATP5F1C ATP5F1E ATP5MGL ATPAF1 ATXN10 ATXN2 AUTS2 AZIN2 B4GALNT4 B4GALT2 B4GALT3 BAHD1 BCAP29 BCAR1 BCL11B BCR BDKRB2 BHLHE41 BICD2 BIRC5 BMAL1 BMI1 BMP2K BMP7 BOC BOD1L2 BPNT2 BRCC3 BRD9 BRSK2 BTN3A2 C12orf56 C14orf132 C17orf113 C19orf44 C19orf47 C1QL2 C21orf58 C2CD2L C2orf72 C4B CABLES2 CABP7 CACNA1G CACNG2 CACNG7 CADM4 CADPS CAPN1 CAPN12 CAPN15 CAPN3 CARD11 CARM1 CARMIL1 CASD1 CASR CAVIN1 CBARP CBFA2T3 CBX6 CBX7 CBX8 CCAR2 CCDC122 CCDC85A CCDC88B CCER1 CCND1 CCP110 CCR1 CCR7 CCZ1B CD3G CD58 CD70 CD74 CDC123 CDCA4 CDH11 CDH20 CDH22 CDH6 CDK5R1 CDK9 CDT1 CDV3 CDYL CELF4 CENPE CEP120 CEP131 CEP89 CES2 CFAP68 CGB7 CHRNA5 CHST2 CHSY1 CHUK CILP2 CIMIP1 CLCN7 CLDN16 CNBP CNN2 CNNM3 CNTNAP3 COA8 COL13A1 COL19A1 COMMD9 CORO1B CORO2B CPEB2 CPHXL CREBL2 CRYGB CSF2 CSF2RA CSNK1G2 CSPG5 CSRNP1 CTDNEP1 CTDSP2 CTDSPL CTIF CTNND2 CTRC CTSB CWC25 CXCR5 CXXC5 CYB561D1 CYGB CYP26C1 CYP2A7 CYP39A1 CYP4F11 CYP4V2 CYTH2 CYTH3 DAZAP1 DBP DCUN1D2 DDA1 DDI1 DDN DDX19A DDX42 DDX60 DEFB135 DENND2A DENND5A DESI1 DGKQ DHFR DHH DHODH DHRS9 DIPK2A DIRAS2 DLC1 DLG4 DNAAF1 DNAH2 DNAJB2 DNAJB5 DNAJC11 DNAJC14 DNASE2 DOCK9 DPF2 DPP6 DPP9 DRAM1 DRAP1 DRC7 DUS1L DUSP10 DUSP28 DUSP7 DUSP8 DVL2 DYNC1LI1 DYRK1B EBF3 ECEL1 EEIG1 EFCAB11 EFNA2 EFR3B EGLN1 EGR3 EHD3 EIF2AK3 EIF4H ELAC2 ELAVL3 ELF2 ELFN1 EMX2 EN2 ENGASE ENTREP3 EPHA2 EPHB4 EPHB6 EPN3 EPOP ERF ERO1B ETDA EVX2 EXOC3 EXTL1 F2RL3 FAM120B FAM120C FAM171A1 FAM171A2 FAM181B FAM186A FAM194C FAM20A FAM20C FAM222A FAM237A FAM43A FAM76B FAT2 FBXL18 FBXL7 FBXO17 FBXO33 FBXO41 FBXO44 FCAR FCGBP FFAR1 FGD1 FGF2 FGFRL1 FHIP1B FIBCD1 FICD FIGNL2 FKRP FLI1 FLRT1 FMR1 FNTB FOXB1 FOXC1 FOXG1 FOXL1 FOXL2 FSCN1 FUBP3 FYN FZD10 FZD2 FZD8 GALNT17 GAREM2 GAS1 GAS6 GATA3 GATA4 GATA6 GATAD1 GDF6 GDI1 GFI1 GFRA1 GGT6 GHR GIN1 GINS2 GINS4 GIT1 GLB1L GLCCI1 GLDC GLG1 GLI1 GLIS2 GLS GLUL GLYR1 GNA11 GNAO1 GNB5 GP6 GPC4 GPR107 GPR161 GPR3 GRID2IP GRIN2C GRIN3B GRIPAP1 GRK6 GRM4 GRM5 GSDMA GTF2IRD1 GTF2IRD2B GTF3C6 GTPBP1 GTPBP2 GTSE1 H2AZ2 H3C6 HAGH HAND2 HCN1 HECTD3 HEPACAM HERPUD2 HIC1 HINT3 HIRA HMBOX1 HMGB3 HMX3 HNF1B HNRNPA2B1 HNRNPH3 HNRNPL HOMEZ HOXA10 HOXB3 HOXC11 HRH3 HS3ST3A1 HS3ST5 HS6ST1 HS6ST2 HSPH1 HTATSF1 HTD2 HTR6 HTRA2 HUWE1 HYAL2 HYPK ICAM4 ICAM5 IDH2 IER5L IFITM10 IFNA1 IFNA2 IFNA4 IFNA6 IFNAR2 IFT172 IFT54 IL12RB2 IL17RC IL27RA ILRUN INCENP ING1 INHBA INHBB INPPL1 INSM1 INSYN2A IREB2 IRF2BP2 IRX2 IRX3 ISG20L2 ISLR2 ITGB5 ITPK1 ITPKB ITPKC IVD JADE2 JADE3 JPH3 JPT2 JUN KANSL1L KAT14 KAT2B KAZN KCNA6 KCNA7 KCNB1 KCNC1 KCNC3 KCNE4 KCNG3 KCNH2 KCNIP3 KCNIP4 KCNK9 KCNMB1 KCNMB4 KCNN2 KCNS1 KCNS2 KCTD10 KCTD15 KCTD5 KDM2B KHSRP KIAA1614 KIAA2013 KIF7 KIFC2 KIFC3 KIRREL1 KLF15 KLF2 KLHL25 KLRF1 KMT2A KRT15 KRT74 KRTAP19-6 KRTAP5-2 L2HGDH LANCL2 LARP4B LBX1 LCTL LDAF1 LDLRAD2 LEMD2 LEMD3 LHX1 LIF LILRB3 LIMD2 LINGO1 LIPA LIPE LMAN2 LMTK3 LOC102724594 LONRF1 LPCAT1 LRBA LRCH1 LRCH2 LRG1 LRP11 LRP3 LRRC1 LRRC20 LRRC41 LRRC4B LRRC4C LRRC8A LRRC8E LRRIQ1 LRRN2 LSM14A LSM14B LST1 LTB4R LTBP3 LTBP4 LTK LYNX1 MAF MAFA MAFB MAFK MAGEA10 MAGEL2 MAGI1 MAN2A1 MANSC4 MAP2K7 MAP3K15 MAP3K3 MAP3K6 MAP3K9 MAP4K3 MAPK8IP3 MARCHF4 MARCKS MARK2 MATR3 MCF2L2 MCL1 MDFIC MED24 MED26 MED29 MEN1 METTL21A METTL21C MEX3D MFRP MGA MGAT5B MGLL MGRN1 MIB2 MID1IP1 MIDN MIEF2 MIMS1 MKNK2 MKX MLLT1 MLLT6 MLPH MNT MOGAT3 MORN3 MOSMO MREG MRGPRE MRI1 MRPS11 MSH6 MSI1 MSRB3 MTA1 MTHFD2L MTSS2 MYADM MYB MYBBP1A MYO1C NACC1 NAGK NALF2 NBPF4 NBPF6 NCKAP1 NDUFC1 NEK8 NEURL1 NEURL4 NEUROD2 NFATC1 NFIB NFXL1 NINL NIPA2 NKX1-2 NKX2-2 NKX6-2 NLGN2 NLRP6 NOP10 NPAS3 NPHS1 NPLOC4 NR1H2 NR2F1 NR3C2 NR5A1 NRG2 NRL NRXN1 NRXN2 NSMF NT5C3B NTNG2 NUCLEOLIN NUS1 NXN NYAP1 OASL ODF2L OGFOD3 OLFM1 OLIG2 OR10G3 OR2L5 OR4D1 OR51M1 OR5D16 OR5T1 OR6C68 OR8D4 OR8K1 OSBP OSTC OTP OTUD5 P4HB PABPC4 PACS2 PACSIN1 PACSIN2 PAK4 PALD1 PALM PARD6G PARVG PAX1 PAX2 PAX7 PCBD2 PCDHA10 PCDHA13 PCDHGB1 PCDHGB4 PCLAF PCSK6 PDE1C PDF PDGFA PDGFB PDIA4 PDZRN4 PEA15 PELO PFKFB4 PGAM1 PGAM4 PGCKA1 PGM5 PGP PGRMC2 PHF14 PHF21B PHOX2B PI4KB PIANP PIAS4 PIGG PIGZ PIM1 PIN4 PIP5K1B PITPNA PITX1 PKN3 PKP3 PLA2G4B PLAT PLBD2 PLCB2 PLCH2 PLD6 PLEKHA2 PLEKHM2 PLPPR5 PMEPA1 PNPLA3 PNPLA5 PODN POLA2 POLR1G POLR3K POMT2 POU3F1 POU3F2 POU3F3 POU4F1 PPAN PPARD PPFIA1 PPFIA3 PPFIA4 PPIL2 PPIL3 PPP1R18 PPP1R3E PPP1R3F PPP1R42 PPP1R9B PPP2R5A PPP2R5D PPP3CA PPP3R1 PPP5C PPTC7 PRDM13 PRDM16 PRIM1 PRKD2 PRMT9 PROKR1 PRR5L PRRT3 PRSS12 PRX PSD2 PSMC3IP PSME3 PSME3IP1 PTGER2 PTP4A2 PTP4A3 PTPRH PTS PTTG1IP PURG PUS1 PXMP4 R3HDM2 RAB11FIP1 RAB11FIP3 RAB23 RAB2B RAB35 RAB40B RAB43 RAB4A RAB8A RABL6 RAD18 RAD23A RAET1L RARA RASA1 RASAL3 RAVER2 RAX RBM15 RCC2 RELB RER1 REXO1 RFLNB RFX1 RGMA RGS10 RHOB RHOQ RHOU RILPL1 RIN2 RIPOR3 RMDN3 RNF112 RNF121 RNF133 RNF14 RNF145 RNF150 RNF166 RNF44 RPS27L RPS6KA4 RRAGD RSPH10B RSPH10B2 RTN1 RTN4RL1 RUNX3 S1PR2 S1PR5 SAFB2 SAMD1 SAMD4B SARS2 SART1 SBK1 SBNO2 SCARB1 SCRT1 SCRT2 SEC14L4 SEC14L6 SEC63 SEMA3B SEMA6B SEMA6D SEMA7A SENP3 SENP5 SENP6 SEPTIN9 SERBP1 SERPINB9 SFI1 SFRP1 SFSWAP SGSM2 SH3KBP1 SHANK1 SHH SHISA5 SHOX SHOX2 SHROOM2 SIGLEC10 SIGLEC15 SIK3 SIM2 SIPA1 SIRT1 SIX3 SIX5 SKIDA1 SLC12A2 SLC16A3 SLC16A9 SLC1A5 SLC22A12 SLC25A23 SLC25A25 SLC26A1 SLC26A9 SLC27A1 SLC2A11 SLC2A4RG SLC31A2 SLC35E4 SLC35H1 SLC41A2 SLC4A5 SLC5A10 SLC6A8 SLC8A2 SLCO6A1 SLU7 SMAD6 SMAD7 SMAGP SMG8 SMIM10L2B SMIM5 SMO SMPD4 SMYD1 SMYD4 SNRPB2 SNTB1 SNTG1 SNX22 SOCS2 SOWAHA SOWAHC SOX1 SOX10 SOX12 SOX21 SOX4 SOX8 SP140L SP7 SP9 SPAG1 SPATA18 SPCS1 SPIB SPMIP2 SPOUT1 SPPL3 SPRED3 SPRN SPRY1 SPRY4 SPSB1 SPTB SREBF1 SRF SRGAP3 SRGN SRRD SRRM3 SRSF11 SRSF5 SSBP3 SSC5D SSH2 STAMBP STAT5A STBD1 STIM2 STK11 STK25 STXBP5L SUGP2 SULF2 SUSD4 SUZ12 SYBU SYDE1 SYMPK SYNE2 SYNJ2BP-COX16 SYT7 TACR2 TADA2B TAF15 TAF1C TAF4 TAFA5 TAL1 TATDN2 TBCA TBCD TBX2 TBX3 TCEAL3 TCEANC TCERG1L TCF3 TCF4 TCF7L1 TCFL5 TEAD3 TFAP4 TFB1M TGFB1 TGFB3 TGOLN2 THRAP3 TICAM1 TICAM2 TIMM10B TIMM22 TKT TLE4 TLL1 TLNRD1 TMBIM4 TMC7 TMEM134 TMEM14A TMEM150C TMEM151B TMEM18 TMEM185A TMEM221 TMEM229B TMEM248 TMEM250 TMEM260 TMEM268 TMEM35B TMEM41A TMEM41B TMEM64 TMPRSS9 TMTC2 TMTC3 TNFAIP1 TNFAIP2 TNFRSF8 TNIK TNPO2 TOLLIP TOR4A TPRA1 TRIL TRIM37 TRIM45 TRIM61 TRIM8 TRMT2A TRMT2B TRMT44 TRPC1 TRPT1 TSEN2 TSKU TSLIG3B TSNAX TSPAN18 TSPAN19 TSPAN9 TSR1 TSR2 TTC39C TTF1 TTLL12 TTPA TUBGCP2 TXLNA TXN U2AF1 UBA52 UBE2I UBE2L5 UBE2Q1 UBE2R2 UBL3 UBOX5 UBP1 UBR4 UBTF UGT1A8 UGT1A9 UGT2B11 UNK UNKL USO1 USP19 USP2 USP22 USP24 USP42 UST VAC14 VAV2 VAX1 VCP VMAC VPS13D VPS37B VPS54 VSIG1 VSIG10L VWA1 WDR55 WEE1 WIPF1 WIZ WNT10A WRNIP1 WWP1 XKR4 XKR6 XXYLT1 YIPF7 YKT6 YWHAG ZBP1 ZBTB11 ZBTB14 ZBTB7B ZBTB7C ZC3H18 ZDHHC14 ZDHHC23 ZDHHC24 ZDHHC7 ZDHHC8 ZFHX2 ZFP36L1 ZFPM2 ZFYVE16 ZGLP1 ZIC2 ZKSCAN7 ZMAT3 ZMIZ1 ZNF213 ZNF219 ZNF24 ZNF25 ZNF281 ZNF282 ZNF286A ZNF385B ZNF395 ZNF414 ZNF423 ZNF425 ZNF517 ZNF576 ZNF628 ZNF660 ZNF664 ZNF682 ZNF696 ZNF703 ZNF710 ZNF746 ZNF749 ZNF773 ZNF777 ZNF91 ZNRF1 ZPBP2 ZSWIM4

Column: 13287_2025_4269_MOESM8_ESM.xlsx-overlap_targets-Names
Genes (72): ACOX3 ACVRL1 ADRA1D ADRA2A AGPAT3 AP1S3 ARHGEF19 BICD2 CAPN1 CBX7 CHRNA5 CSPG5 CYTH2 DDA1 DLC1 DLG4 DNAH2 DNAJB2 DUSP8 EFNA2 ELAC2 EPHA2 EPN3 FAM20C FGF2 GATA4 GPC4 GTF2IRD1 GTSE1 HECTD3 HS3ST3A1 HSPH1 INCENP ITPKB JUN KIFC3 LIF LPCAT1 MEN1 MLLT6 MSH6 MYB NLGN2 NPHS1 NRG2 NUCLEOLIN PDGFB PDIA4 PFKFB4 PIM1 PLAT PLCB2 PPFIA4 RELB RHOB SEMA7A SH3KBP1 SIPA1 SLC8A2 SOCS2 SPRY4 SPSB1 SRSF5 STAT5A TOR4A TRIM8 TTLL12 UNKL VCP VWA1 ZNF425 ZNF777
